Paper: PMC8887107
Source: Rummagene, which extracts columns of genes from supplementary tables. Genes are given as human symbols even where the study used another organism, and not in the table's order.

Column: AJA-24-186.nxml--Unnamed_0
Caption: **Supplementary Table 1**  Variants were found by whole-exome sequencingHomozygous variantsAKAP9C6orf223CALD1CFAP47COPG2ERC1FAM47BGRM4HDAC6KELMBOAT1MUC12MUC17NRCAMPLOD3PTPRZ1SSPOSTX1ATECPR1TYW1Compound heterozygous variantsS1PR4
Genes (19): TYW1 PTPRZ1 COPG2 MUC12 PLOD3 STX1A MBOAT1 FAM47B HDAC6 KEL MUC17 GRM4 ERC1 CFAP47 NRCAM CALD1 TECPR1 S1PR4 AKAP9
